Paper: PMC12622004
Source: Rummagene, which extracts columns of genes from supplementary tables. Genes are given as human symbols even where the study used another organism, and not in the table's order.

Column: nihpp-2025.09.29.679322v1.nxml-Table_1-Consensus
Genes (5): MYBPC1, MYBPC2, MYBPC3, MYBPH, MYBPHL
